Source: Rummagene, which extracts columns of genes from supplementary tables. Genes are given as human symbols even where the study used another organism, and not in the table's order.

Genes (6): DNMT1, DNMT3A, DNMT3B, KDM4A, KDM7A, MBD3
Column: NIHMS1784392-supplement-Table_S2.xls-Writers-Writers
Caption: Furthermore, we also observed some sex-specific changes in methylation near genes encoding epigenetic regulators (**SI Table 2**)

Genes (15): CREBBP, ELP3, EP300, GTF3C4, HAT1, KAT2A, KAT2B, KAT5, KAT6A, KAT6B, KAT7, KAT8, NCOA1, PCBP4, TAF1
Column: NIHMS1784392-supplement-Table_S2.xls-Writers-Unnamed_3
Caption: Furthermore, we also observed some sex-specific changes in methylation near genes encoding epigenetic regulators (**SI Table 2**)

Genes (8): MBD1, MBD2, MBD3, MBD4, UHRF1, ZBTB33, ZBTB38, ZBTB4
Column: NIHMS1784392-supplement-Table_S2.xls-Writers-Readers
Caption: Furthermore, we also observed some sex-specific changes in methylation near genes encoding epigenetic regulators (**SI Table 2**)

Genes (23): JMJD1C, KDM1A, KDM1B, KDM2A, KDM2B, KDM3A, KDM3B, KDM4A, KDM4B, KDM4C, KDM4D, KDM5A, KDM5B, KDM5C, KDM5D, KDM6A, KDM6B, KDM7A, KDM8, PHF2, PHF8, RBP2, UTY
Column: NIHMS1784392-supplement-Table_S2.xls-Writers-Unnamed_6
Caption: Furthermore, we also observed some sex-specific changes in methylation near genes encoding epigenetic regulators (**SI Table 2**)

Genes (18): HDAC1, HDAC10, HDAC11, HDAC2, HDAC3, HDAC4, HDAC5, HDAC6, HDAC7, HDAC8, HDAC9, SIRT1, SIRT2, SIRT3, SIRT4, SIRT5, SIRT6, SIRT7
Column: NIHMS1784392-supplement-Table_S2.xls-Writers-Unnamed_7
Caption: Furthermore, we also observed some sex-specific changes in methylation near genes encoding epigenetic regulators (**SI Table 2**)

Paper: PMC9186538
